Paper: PMC4886827
Gene lists read by software from the paper's tables and supplementary files (Rummagene). Names were converted to human gene symbols, whatever the organism studied; row order is not kept.

Column: eht-31-e2016010.nxml--Gene
Caption: denaturing for 15 seconds at 94°C, annealing with extension at 60°C to 64 °C (**Table 1**)  Conditions for quantitative reverse-transcriptase polymerase chain reactionβ-actinCYP11ACYP11B1CYP11B2CYP17A1CYP19CYP21A23β-HSD217β-HSD117β-HSD4
Genes (6): CYP11A1 CYP11B1 CYP11B2 CYP17A1 CYP19A1 CYP21A2
